Paper: PMC2947523
Source: Rummagene, which extracts columns of genes from supplementary tables. Genes are given as human symbols even where the study used another organism, and not in the table's order.

Column: pone.0013079.s003.docx-0-Unnamed_0
Caption: affected in their expression levels after silencing of QKI in an oligodendroglial cell line (**Table S2**)  Expression of IFN-related genes in two cell lines after QKI-7 silencing. The table shows that all 8 IFN-related genes were down-regulated after QKI-7 silencing of U343 cells while their expression was not significantly affected in HOG cells. Asterisk (*) indicates significant deviation in the mRNA levels compared with the cells that were not treated with siQKI-7 (p-value <0.05, <0.01, and <0.001 for one, two, and three asterisks, respectively).(0.01 MB DOCX)  Click here for additional data file
Genes (8): GBP1, ISG15, IFIT2, IFIH1, MX1, IFIT1, MX2, IFI6
